Paper: PMC11364678
Source: Rummagene, which extracts columns of genes from supplementary tables. Genes are given as human symbols even where the study used another organism, and not in the table's order.

Column: 41467_2024_51781_MOESM1_ESM.pdf-7-LAMC1
Genes (11): BGN, CD44, COL12A1, COL15A1, DCN, HSPG2, ITGB1, LAMA4, LAMB1, NID1, VCAN
